Gene lists read by software from the paper's tables and supplementary files (Rummagene). Names were converted to human gene symbols, whatever the organism studied; row order is not kept.

Genes (22): SMARCA4, PBRM1, TP53, CDKN2A, MAG, BRCA1, PIK3CA, NF1, FGFR1, STK11, CAPN10, PTEN, ERCC1, BRCA2, APC, EGFR, IDH2, KIT, PIK3R2, PIK3R1, TSC22D4, NF2
Column: mmc4.xlsx-Supplemental_Table_S4-Unnamed_27; mmc4.xlsx-Supplemental_Table_S4-Unnamed_28
Caption: Supplemental Table S4

Paper: PMC8351127
